Paper: PMC13550073
Source: Rummagene, which extracts columns of genes from supplementary tables. Genes are given as human symbols even where the study used another organism, and not in the table's order.

Column: v1.xml-Table_1-Genes
Genes (12): WNT3A DAAM1 GSK3B FZD2 TCF7 DKK1 WNT5B WNT1 GAPDH FZD1 DKK3 MMP7

Column: v1.xml-Table_2-Genes
Genes (11): DKK1 GSK3B WNT3A WNT1 DAAM1 TCF7 DKK3 FZD1 WNT5B FZD2 MMP7
